Gene lists read by software from the paper's tables and supplementary files (Rummagene). Names were converted to human gene symbols, whatever the organism studied; row order is not kept.

Genes (39): EMP3 KRT1 GRIK2 KIT ITGAD AP2A2 ADAM21 ELMO1 RYR1 DSCAM RYR2 VN1R4 MAMDC2 PLB1 C8A OR2G3 KMT2E EMILIN2 FGFR2 DLG5 CSMD1 SPATA18 KCNQ2 PCDHB12 SYT4 CHODL MUC2 PTPRT GPC2 TNN FNDC1 NOTCH1 NLGN2 OLFM4 SIGLEC6 CES3 MUC17 ADAMTSL2 YIPF7
Column: 41598_2018_Article_22345.nxml--Gene_Name
Caption: there are 41 somatic-only GOG-causing variants related to three or more cancers each (Table **5**)  Somatic-only GOG variations related with three or more cancer typesPTPRTKCNQ2SIGLEC6DSCAMAP2A2KRT1C8AKITFGFR2RYR1NOTCH1EMP3MUC2GRIK2ITGADFNDC1MUC17PLB1CES3OLFM4MAMDC2VN1R4ADAMTSL2KMT2EGPC2YIPF7NLGN2OR2G3SPATA18DLG5ELMO1RYR2CSMD1EMILIN2SYT4CHODLADAM21TNNPCDHB12

Genes (40): EMP3 EMILIN2 DSCAM TNN KIT C8A RYR2 KMT2E NOTCH1 SYT4 YIPF7 AP2A2 MAMDC2 GRIK2 RYR1 ADAM21 PCDHB12 VN1R4 CHODL PLB1 DLG5 FNDC1 KCNQ2 GPC2 SIGLEC6 ADAMTSL2 CSMD1 OLFM4 KRT1 CES3 OR2G3 FGFR2 ITGAD NLGN2 PTPRT FCGBP MUC17 SPATA18 MUC2 ELMO1
Column: 41598_2018_22345_MOESM10_ESM.xlsx-S10_GOG_som_three_cancers-Gene_Name
Caption: sequons of 40 proteins present in at least three cancer types (See Supplemental Tables S7–**S10**)  Table S10

Genes (12): PKDREJ LMBRD1 SLC22A2 ABCC3 KIT SLC22A12 NTM THSD7A LGR5 PRB4 TENM1 GABRB3
Column: 41598_2018_22345_MOESM9_ESM.xlsx-S9_LOG_som_three_cancers-Gene_Name
Caption: one high-confidence requirement for glycosylation and appearing in at least three cancers (Supplemental Tables **S9**)  Table S9

Paper: PMC5847511
